Paper: PMC12811822 (part 1 of 2)
Gene lists read by software from the paper's tables and supplementary files (Rummagene). Names were converted to human gene symbols, whatever the organism studied; row order is not kept.

Column: MEC-35-e70245-s003.xlsx-Table_S7-Unnamed_7
Genes (2351): A1CF, AAK1, AANAT, ABCA3, ABCA5, ABCB6, ABCB7, ABCB9, ABCD1, ABCF1, ABHD3, ABHD4, ABI3, ABL1, ABTB2, ACADVL, ACAP2, ACAP3, ACCS, ACE2, ACKR5, ACLY, ACMSD, ACO1, ACO2, ACOX3, ACP2, ACSBG1, ACSL6, ACTL6A, ACTN2, ACTR1A, ACTR8, ACVR1C, ACY1, ACYP1, ADAM22, ADAM23, ADAMTS18, ADAMTS2, ADAMTS3, ADAMTS8, ADAP2, ADCK2, ADCY5, ADCY8, ADCY9, ADD1, ADGRG5, ADGRL3, ADH5, ADIPOR1, ADNP, ADNP2, ADORA1, ADPRS, ADRB3, ADSS2, ADTRP, AFAP1, AFF4, AFG3L2, AGFG1, AGO4, AGPAT3, AGPAT4, AGPS, AGTPBP1, AGXT, AHCYL2, AHR, AHSA1, AIF1, AIF1L, AIFM2, AIP, AKAP8, AKAP9, AKR1A1, AKR1D1, ALAD, ALAS1, ALCAM, ALDH8A1, ALDOB, ALG13, ALG8, ALKBH3, ALLC, ALYREF, AMD1, AMDHD1, AMOTL2, ANAPC2, ANG, ANKDD1B, ANKLE2, ANKRD10, ANKRD11, ANKRD13C, ANKRD28, ANKRD65, ANKS3, ANKS6, ANXA1, ANXA6, AP1G1, AP2A2, AP2B1, AP2S1, AP3D1, AP4B1, APCS, API5, APOC1, APOE, APOF, APOOL, APPL1, APTX, AQP8, ARAP3, ARCN1, AREL1, ARFGEF2, ARHGAP21, ARHGAP26, ARHGAP5, ARHGEF11, ARHGEF18, ARHGEF2, ARHGEF40, ARID3A, ARID3B, ARID4A, ARIH1, ARMC10, ARMC5, ARMC8, ARNT, ARPC3, ARPC5, ARSG, ASAP1, ASAP3, ASB7, ASB9, ASCL1, ASMTL, ASNS, ASPSCR1, ASS1, ASXL1, ASXL2, ATF3, ATF5, ATG16L2, ATG2B, ATG7, ATG9A, ATP10D, ATP13A1, ATP13A3, ATP13A5, ATP1A1, ATP2A2, ATP6V0D1, ATP6V1B1, ATP6V1D, ATP8A2, ATPAF1, ATRIP, ATRX, ATXN1, ATXN2, ATXN3, ATXN7, AUH, AVEN, AVIL, AVL9, AXIN2, B3GALT6, B4GALNT1, B4GALT3, B4GALT4, BAG3, BAHD1, BAIAP2, BAIAP2L1, BAZ2B, BBS4, BBS5, BBX, BCAT1, BCKDHA, BCKDK, BCL2A1, BCL3, BCL7C, BCO1, BCORL1, BCS1L, BDH2, BEND7, BICD1, BIRC2, BIRC6, BLTP2, BMF, BMI1, BMPR1A, BMPR2, BMS1, BNIP3, BOD1L1, BORA, BPGM, BPI, BRAT1, BRCA1, BRD10, BRD2, BRD4, BRPF1, BRSK1, BSPRY, BTD, BTF3L4, BTG2, BTLA, BTN1A1, BUB1, BUB3, C1D, C1QTNF1, C8B, C8G, CA2, CA6, CA7, CACNB4, CACYBP, CAD, CADM1, CALHM6, CAMK2D, CAMKK2, CAMTA1, CAND1, CAPG, CAPRIN1, CAPS2, CAPZA2, CASC3, CASK, CASP2, CASP7, CASP8AP2, CATSPER3, CATSPERT, CBL, CBLB, CBX6, CBX8, CCBE1, CCDC134, CCDC146, CCDC163, CCDC18, CCDC27, CCDC47, CCDC63, CCDC66, CCDC71, CCDC74A, CCDC85B, CCDC9, CCHCR1, CCIN, CCL19, CCL4, CCNB2, CCNB3, CCNC, CCND1, CCNE1, CCNK, CCNO, CCNQ, CCS, CCT2, CCT3, CCT5, CCT6A, CCT7, CCZ1, CD14, CD180, CD200, CD276, CD300LG, CD3D, CD46, CD74, CD79B, CD81, CD9, CD93, CDC20B, CDC23, CDC37L1, CDC42BPB, CDC42EP5, CDC50A, CDC7, CDCA4, CDH1, CDH12, CDH13, CDK12, CDK13, CDK17, CDKN2B, CDR2, CEBPB, CEBPD, CEBPG, CEMIP2, CENPK, CENPQ, CENPV, CEP112, CEP120, CEP128, CEP170B, CEP290, CEP350, CEP57L1, CEP70, CEP78, CEP97, CEPT1, CERK, CETN1, CETP, CFAP70, CFAP97, CGGBP1, CHD1L, CHGA, CHI3L1, CHIC2, CHMP2A, CHMP3, CHORDC1, CHST10, CHST7, CHTOP, CHURC1, CIAO2A, CIBAR1, CIRBP, CISH, CITED4, CKAP2, CKMT2, CLCA2, CLCC1, CLCN2, CLCNKA, CLDN15, CLDN3, CLDN7, CLEC14A, CLEC16A, CLEC2D, CLIP4, CLK4, CLSTN3, CLTC, CLU, CMIP, CMKLR1, CMKLR2, CMPK2, CMSS1, CMTM3, CMTM5, CMTM6, CMTM8, CNNM2, CNOT12, CNOT4, CNOT6L, CNPY3, CNTLN, COASY, COG1, COG5, COL12A1, COL28A1, COL7A1, COMMD1, COMMD10, COMMD3, COMMD5, COMMD9, COMT, COQ3, CORO1C, COX19, COX5B, CPB2, CPN2, CPNE2, CPOX, CPPED1, CPSF2, CPSF6, CPXM2, CRAMP1, CRAT, CREB1, CREBBP, CREBRF, CREG1, CRELD2, CRIM1, CRIP2, CRISP1, CRK, CRY2, CRYAB, CRYBG2, CRYBG3, CRYZ, CRYZL1, CSF2RA, CSNK1A1, CSNK1D, CSPG4, CSPP1, CSRNP3, CST3, CTBP1, CTBS, CTDSP2, CTIF, CTNNA1, CTSA, CTSG, CTU1, CUL3, CUTA, CUX1, CX3CR1, CXCR3, CXXC5, CYB5A, CYB5R2, CYB5R5, CYP1B1, CYP26A1, CYP2R1, CYP2W1, CYP4B1, CYP8B1, CYRIA, CYTIP, DAAM1, DAB1, DACT2, DALRD3, DAPK3, DARS2, DAXX, DAZAP1, DBP, DCAF17, DCP2, DCTD, DDC, DDHD1, DDIT3, DDIT4, DDX27, DDX3X, DDX41, DDX52, DDX60, DECR1, DEDD, DEK, DENND2C, DENND6A, DEPDC7, DET1, DGCR8, DGKB, DGKQ, DHCR24, DHCR7, DHDH, DHRSX, DHX30, DHX32, DHX33, DHX36, DHX38, DHX8, DIP2B, DIP2C, DISP1, DKKL1, DLG2, DLG5, DLGAP5, DLL4, DMAC2, DMGDH, DMXL1, DMXL2, DNAI7, DNAJA4, DNAJB14, DNAJB2, DNAJB4, DNAJB6, DNAJC19, DNAJC21, DNAJC22, DNAJC9, DNASE1L1, DNASE1L3, DNLZ, DNM1, DNMBP, DNTTIP2, DOCK5, DOHH, DOK7, DOLPP1, DOP1B, DPEP1, DPF2, DPM3, DPP10, DPP8, DPT, DPY19L3, DRAM2, DSP, DSTN, DTX2, DTX3L, DUSP1, DUSP11, DUSP16, DUSP6, DVL1, DYNC2I2, DYSF, EBAG9, EBF4, ECSIT, EDC4, EDEM1, EEF1A1, EEF1AKMT2, EFCAB12, EFCAB7, EFHC1, EFNA5, EHBP1, EHD3, EIF1AD, EIF1B, EIF2A, EIF2AK1, EIF2B5, EIF3A, EIF3B, EIF3E, EIF4A2, EIF4G1, EIF4G2, EIF4G3, EIF5A2, EIF5B, ELK1, ELL, ELOB, ELOVL7, EMB, EMC3, EML3, ENAH, ENDOV, ENGASE, ENKUR, ENPEP, ENPP1, ENTPD3, ENTPD4, EOGT, EP300, EPAS1, EPB41L2, EPC2, EPCAM, EPN2, EPO, EPS15, ERBB2, ERC1, ERCC3, ERF, ESCO1, ESF1, ESR2, ETNK2, ETS1, ETV6, ETV7, EVL, EWSR1, EXOC2, EXOC3, EXOC4, EXOC6B, EXOC8, EXOSC2, EXT2, EYA3, EZH1, F2R, F2RL1, F2RL2, FABP3, FABP4, FADS6, FAHD1, FAHD2A, FAM110C, FAM120C, FAM133B, FAM13B, FAM149B1, FAM171A1, FAM177B, FAM186B, FAM89B, FAM8A1, FANCE, FANCL, FASTKD5, FAU, FBH1, FBLN7, FBN1, FBXL14, FBXL7, FBXO3, FBXO31, FBXO38, FBXO4, FBXO42, FBXO9, FBXW11, FBXW12, FCER2, FDFT1, FEM1A, FEM1B, FERMT2, FETUB, FEZ1, FGA, FGD2, FGF21, FGFR1OP2, FGFR2, FGFR3, FGG, FGGY, FGL2, FICD, FIG4, FIS1, FIZ1, FKBP15, FKBP2, FKBP3, FKBP4, FKBP6, FKBP8, FLRT2, FLT3, FLT3LG, FLVCR1, FMNL3, FMO3, FMO5, FMR1, FNBP1, FNDC3B, FNIP1, FOS, FOXA1, FOXJ2, FOXK1, FOXM1, FOXN2, FOXO3, FOXO4, FOXP2, FPGT, FREM2, FRK, FRMD8, FRRS1, FRS3, FRZB, FSD2, FSIP2, FST, FTH1, FTO, FUBP1, FUS, FUT8, FUT9, FZD2, FZD4, FZD5, FZD8, G6PC3, GADD45G, GAK, GALK2, GALNT12, GALNTL6, GAMT, GAN, GAPDH, GART, GAS1, GAS2L1, GAS7, GATAD2A, GATM, GBF1, GBP6, GCA, GCLC, GCN1, GCNT1, GCNT7, GDF5, GEMIN4, GEMIN8, GFRA2, GHITM, GINM1, GIT1, GJA5, GLB1L, GLIPR1, GLIS2, GLMN, GLRX5, GLYR1, GMEB2, GMFG, GMPR, GNA14, GNAI1, GNAS, GNB2, GNMT, GOLGA2, GOLGA3, GOLGA4, GOLIM4, GOLT1A, GP1BB, GPBP1, GPD1L, GPKOW, GPR146, GPR155, GPR17, GPRC5B, GPX4, GRAMD2B, GRB7, GREB1, GRHPR, GRIP1, GRIPAP1, GSAP, GSDME, GSG1L, GSK3B, GSTM3, GSTT1, GTF2H1, GTF2H2, GTF3C1, GTF3C2, GTF3C4, GTF3C6, GTPBP1, GYS1, GZF1, GZMA, H1-0, H1-10, H2AX, H3-3B, HAAO, HACD4, HACL1, HADH, HAUS2, HAUS5, HBS1L, HCFC1, HCFC2, HCLS1, HDC, HDHD5, HECTD4, HELB, HELLS, HELZ, HEMGN, HERC4, HERPUD1, HEXB, HGFAC, HGS, HINT1, HIPK3, HIVEP1, HIVEP3, HLA-B, HLA-DMA, HLA-DMB, HLA-DRA, HLA-DRB5, HLX, HMG20A, HMGB1, HMGB2, HMGCS1, HMGXB3, HMGXB4, HNRNPA2B1, HNRNPM, HOMER2, HOMER3, HPS5, HPX, HS6ST1, HSCB, HSD11B1, HSD17B2, HSF4, HSP90AB1, HSP90B1, HSPA4L, HSPA5, HSPA8, HSPA9, HSPB8, HSPBP1, HSPD1, HSPE1, HSPH1, HTATIP2, HTRA2, HUWE1, HYAL4, HYOU1, IARS1, IBTK, ICA1, ICE2, IDE, IDH2, IDH3B, IDS, IDUA, IFI44, IFIH1, IFIT5, IFNAR1, IFNAR2, IFNGR1, IFRD1, IFT140, IFT43, IFT56, IGDCC3, IGF2BP3, IGF2R, IGFBP3, IL10RB, IL17RC, IL18BP, IL7R, IMP4, IMPACT, INIP, INKA1, INO80B, INO80D, INPP5D, INSR, INTS5, IPO4, IQCH, IRAK1, IREB2, IRF2BPL, IRGC, IRS4, ISCA1, ISCA2, ISCU, ISG15, ISOC2, IST1, ISYNA1, ITGA8, ITGAE, ITGAM, ITGB3, ITLN1, ITM2A, ITPKA, ITPRID2, IWS1, JADE1, JARID2, JMJD1C, JMJD6, JMY, JUND, KANK1, KANK4, KANSL1, KAT2B, KATNAL2, KATNB1, KAZN, KCMF1, KCNJ6, KCNK17, KCNK9, KCNN4, KCTD16, KCTD21, KDM5A, KDM6A, KDM6B, KDR, KEAP1, KHDRBS1, KHDRBS3, KHK, KIAA0753, KIAA1143, KIAA1191, KIAA1328, KIAA1549, KIDINS220, KIF13A, KIF15, KIF1A, KIF1B, KIF1C, KIF26B, KIF2A, KITLG, KLC4, KLF15, KLF4, KLF9, KLHDC10, KLHDC3, KLHL2, KLHL21, KLHL35, KLHL40, KLHL8, KLKB1, KLRF1, KMT5A, KNG1, KNL1, KPNB1, KRT18, KRT7, KRTCAP3, KTN1, KY, LACC1, LACTB, LAMTOR4, LARGE1, LARP1, LARP4, LARP7, LATS1, LBR, LCORL, LDHA, LDLRAD4, LDLRAP1, LEKR1, LEPROT, LETM1, LGI3, LIMD2, LIMS1, LIN52, LINS1, LIPA, LIPE, LLGL1, LMAN2, LMBR1L, LMO2, LONP1, LONRF3, LOXL2, LOXL3, LPCAT2, LPL, LPP, LRATD1, LRCH2, LRCH3, LRFN4, LRIF1, LRP10, LRP1B, LRP2, LRP2BP, LRP3, LRP4, LRP6, LRR1, LRRC20, LRRC39, LRRC40, LRRC42, LRRC46, LRRC47, LRRC72, LRRC8A, LRRCC1, LRRK2, LSM14A, LSM4, LSM7, LSP1, LTB4R2, LTO1, LY86, LY96, LYPD3, LYPLA1, LYPLAL1, LZIC, MAB21L3, MACF1, MAD1L1, MAF, MAFF, MAFG, MAGED2, MAGI3, MAGOH, MAML3, MANSC4, MAP2K1, MAP2K4, MAP2K7, MAP3K13, MAP3K20, MAP3K9, MAP4, MAP4K4, MAP7D1, MAPDA, MAPK6, MAPKAP1, MAPKAPK2, MARCHF3, MARCHF7, MARCHF8, MARK1, MARK2, MARK4, MARVELD3, MAT1A, MATK, MATR3, MAZ, MBD1, MBD5, MBIP, MBNL1, MCEE, MCOLN2, MCTS1, MCU, MDFIC, MDK, MDP1, ME3, MECR, MED12L, MED13, MED13L, MED14, MED18, MED26, MED27, MED29, MEDAG, MEF2A, MEGF8, MEN1, MEX3B, MEX3C, MFAP4, MFHAS1, MFN2, MFSD2A, MGA, MGAT4A, MGST3, MIA3, MIB1, MICU2, MID1IP1, MIER3, MIF4GD, MINDY1, MINDY3, MINK1, MIS18A, MITF, MKNK2, MKRN1, MKRN2, MKRN2OS, MLF1, MLH1, MLLT1, MME, MMP2, MMS19, MN1, MNAT1, MOB3C, MOB4, MORC2, MORC3, MORF4L2, MPDZ, MPEG1, MPHOSPH6, MPHOSPH8, MPPE1, MPRIP, MRC2, MRPL12, MRPL18, MRPL33, MRPL51, MRPS10, MRPS14, MRPS15, MRPS5, MRPS6, MRTFA, MSANTD3, MSH3, MSMB, MSRA, MST1R, MTA2, MTARC2, MTCH1, MTG2, MTHFD1, MTHFD2L, MTMR1, MTMR6, MTR, MTSS1, MX1, MYADM, MYCBP, MYCBP2, MYH3, MYNN, MYO10, MYO18A, MYO5B, MYO6, N4BP1, NAA10, NAA15, NADK, NAE1, NAGLU, NAGPA, NAIF1, NAMPT, NAPA, NARS1, NARS2, NAV3, NAXE, NCEH1, NCF1, NCK2, NCKAP5, NCOA6, NCOR1, NDFIP1, NDFIP2, NDRG1, NDUFA12, NDUFA5, NDUFA6, NDUFC2, NDUFS5, NDUFS8, NDUFV2, NECAB2, NECTIN2, NEIL2, NEK3, NEK4, NEK7, NEURL4, NFE2L1, NFIA, NFRKB, NFYC, NGEF, NGLY1, NHLRC2, NHSL3, NICN1, NIPBL, NIPSNAP2, NKX1-2, NKX6-3, NLGN1, NLK, NME1, NME5, NMI, NMNAT3, NMRK1, NNMT, NOA1, NOC2L, NOCT, NOL6, NOP2, NOTCH2, NOVA1, NOX5, NOXO1, NPC1, NPC2, NPDC1, NPM1, NPY1R, NR1D2, NR1H3, NR2E1, NR2F2, NR4A2, NRCAM, NRDC, NSD3, NSL1, NSMCE4A, NT5C1A, NT5C2, NT5C3A, NTF4, NTM, NTN4, NTSR1, NUCKS1, NUCLEOLIN, NUDC, NUDT12, NUDT5, NUFIP2, NUMA1, NUP133, NUP153, NUP85, NXF1, OAZ2, OCRL, ODAD4, ODC1, ODF2, ODF2L, OGFRL1, OGN, OLFM1, OLFML1, OMP, OR52D1, OR52K1, OR6N2, ORC3, ORMDL3, OS9, OSGIN2, OTOP3, OTUD1, OTUD5, OTUD7B, OXR1, P2RY12, P2RY6, P2RY8, P3H2, P4HA2, PABPC4, PAFAH1B1, PAIP1, PAK1, PAK1IP1, PAK6, PANK1, PAPOLG, PAPPA, PAQR5, PARD6G, PARL, PARN, PARP12, PARP14, PATJ, PATL1, PATZ1, PAX4, PBRM1, PBX1, PBX3, PCCA, PCDH10, PCDH19, PCDH7, PCGF1, PCGF6, PCLAF, PCMT1, PCNA, PCNX4, PCSK6, PCSK7, PDCD11, PDCD4, PDE12, PDE3B, PDE4D, PDGFRL, PDILT, PDLIM4, PDS5B, PEAK1, PEG10, PEMT, PEPD, PER1, PER2, PER3, PERP, PFDN1, PFDN4, PFDN5, PFDN6, PFKFB3, PGAP3, PGAP6, PGD, PGGHG, PGLYRP2, PGRMC1, PGRMC2, PHACTR2, PHAX, PHC1, PHF12, PHF14, PHF6, PHLDB1, PHLDB3, PHLPP1, PHPT1, PI4KB, PIAS2, PIGK, PIGO, PIGV, PIGX, PIK3C3, PIK3CB, PIK3IP1, PIK3R4, PILRA, PIM1, PIN1, PIP4P2, PIP5K1A, PIP5K1C, PITHD1, PJA2, PKD1, PKM, PKN2, PKP4, PLA2G15, PLAC8, PLBD2, PLCB1, PLCB2, PLCD1, PLCG2, PLCXD1, PLEKHA5, PLEKHF1, PLEKHG4B, PLEKHH2, PLEKHM3, PLIN2, PLK3, PLOD2, PLPP6, PMM2, PMVK, PNPLA2, PNPT1, POC1B, POFUT4, POGK, POGZ, POLDIP3, POLE3, POLM, POLR1G, POLR2J, POLRMT, POM121, POMT2, PON2, POR, POT1, POU2AF1, PP2D1, PPA1, PPA2, PPAN, PPARA, PPFIA2, PPHLN1, PPID, PPIG, PPM1E, PPM1G, PPM1J, PPP1R10, PPP1R12A, PPP1R15B, PPP1R21, PPP1R37, PPP1R3F, PPP1R3G, PPP1R9A, PPP2R3C, PPP2R5A, PPP2R5C, PPP2R5E, PPP3CA, PPP4R1, PPP4R2, PPT1, PPTC7, PRDM11, PRDM14, PRDX4, PRDX5, PRKAA2, PRKAB1, PRKACA, PRKACB, PRKAR1A, PRKCA, PRKCH, PRKCI, PRKD2, PRLR, PROC, PRPF3, PRPF38B, PRPF40A, PRPSAP2, PRR15L, PRRC1, PRRC2C, PRUNE2, PSD2, PSD4, PSMA1, PSMA2, PSMA6, PSMB1, PSMB5, PSMB6, PSMD5, PSME1, PSME2, PTAR1, PTGDS, PTGES3, PTGFRN, PTGIS, PTGR1, PTGR3, PTK6, PTN, PTP4A1, PTPN12, PTPN18, PTPN5, PTPN6, PTPN7, PTPRA, PTPRC, PTS, PUM2, PUSL1, PXDN, PXK, PXMP2, PYGL, R3HCC1, R3HDM1, R3HDM2, RAB10, RAB13, RAB22A, RAB24, RAB28, RAB40C, RAB5C, RABGGTA, RAD17, RAD51D, RAD54B, RAD54L2, RAF1, RAI1, RALYL, RAMP1, RANBP9, RAPGEF2, RAPGEF6, RAPGEFL1, RAPH1, RARRES1, RARS2, RASA1, RASA2, RASA4, RASD2, RASGRP2, RASIP1, RASSF1, RAVER2, RBBP5, RBBP6, RBCK1, RBFOX2, RBL1, RBM12B, RBM14, RBM15, RBM27, RBM28, RBM33, RBM47, RBM4B, RBP4, RBPJ, RC3H1, RCOR1, RDH5, RDM1, RDX, RECK, RECQL5, REL, RELN, RERE, REV1, RFC4, RFT1, RFTN1, RFX7, RFXAP, RGMB, RGS12, RHAG, RHBDD3, RHD, RHOBTB2, RHOT2, RHPN2, RIC1, RIC8B, RILP, RILPL1, RIN2, RIOK3, RIOX2, RLBP1, RLF, RMI1, RMND1, RNASEH1, RNASEH2B, RNASET2, RND1, RND3, RNF103, RNF111, RNF125, RNF130, RNF139, RNF144B, RNF145, RNF19B, RNF2, RNF20, RNF4, RNPEP, ROCK1, ROMO1, ROR1, ROR2, RORC, RPAP1, RPAP2, RPAP3, RPE, RPGRIP1, RPIA, RPL10A, RPL11, RPL13, RPL13A, RPL19, RPL21, RPL22, RPL24, RPL26L1, RPL27, RPL27A, RPL3, RPL30, RPL31, RPL34, RPL35A, RPL36A, RPL38, RPL5, RPL6, RPL9, RPLP0, RPRD2, RPS10, RPS14, RPS15A, RPS26, RPS27A, RPS3, RPS3A, RPS6KA1, RPS6KA2, RPS6KA6, RPS6KB1, RPS7, RPS8, RPSA, RRAD, RRAGC, RRBP1, RREB1, RRM2B, RSAD2, RSF1, RSRC2, RTCA, RTF1, RTF2, RTKN2, RTN3, RUBCN, RUNDC1, RUSC2, RUVBL2, RWDD1, RXRG, RYBP, RYK, S100A10, S100A9, SAAL1, SACS, SAFB, SAMD4B, SAMD8, SAMSN1, SARAF, SASS6, SBNO1, SCAF1, SCAMP2, SCAND3, SCAP, SCARB2, SCD, SCFD2, SCLY, SCRN3, SCYL2, SDC2, SDHAF3, SDR42E1, SEC16A, SEC23A, SEC23IP, SEC24A, SEC24C, SEC31A, SECISBP2L, SELENBP1, SELENOO, SELENOP, SELENOT, SEMA3D, SEMA4G, SENP3, SENP6, SEPTIN11, SEPTIN4, SERPINA11, SERPINE1, SERPINF1, SERPINH1, SERPINI1, SERTAD1, SESN1, SETD1A, SETD2, SETD5, SETD9, SF1, SFI1, SFTPD, SGCB, SGK1, SGMS2, SGO1, SGSH, SH3BP5L, SH3GL3, SH3RF1, SHE, SHISA3, SHLD2, SIK3, SIN3B, SIPA1L2, SIRAL2, SIRT1, SIX5, SLA, SLAIN2, SLC16A1, SLC16A10, SLC16A12, SLC16A13, SLC16A4, SLC16A5, SLC18B1, SLC1A5, SLC20A2, SLC22A17, SLC22A5, SLC23A2, SLC23A3, SLC25A1, SLC25A18, SLC25A20, SLC25A22, SLC25A34, SLC25A39, SLC25A4, SLC25A42, SLC26A5, SLC27A2, SLC27A4, SLC29A1, SLC2A11, SLC2A5, SLC30A1, SLC35A1, SLC35A3, SLC35D1, SLC35E3, SLC37A1, SLC37A2, SLC38A2, SLC38A3, SLC38A6, SLC39A13, SLC39A3, SLC39A4, SLC39A9, SLC3A2, SLC43A3, SLC44A1, SLC45A3, SLC46A1, SLC47A1, SLC4A8, SLC5A11, SLC5A6, SLC5A8, SLC60A2, SLC75A1, SLC7A11, SLC7A5, SLC9A2, SLC9A9, SLC9D1, SLFNL1, SLU7, SMARCA4, SMARCC2, SMARCD3, SMC3, SMC5, SMCR8, SMG1, SMG5, SMG8, SMLR1, SMOC2, SMOX, SMPD1, SMPDL3B, SMU1, SMURF1, SMYD2, SMYD4, SNAP29, SNAPC1, SNAPC3, SNRNP40, SNRNP70, SNRPA1, SNTB1, SNTG1, SNW1, SNX10, SNX21, SNX4, SNX5, SNX9, SOAT1, SOCS2, SOCS5, SOCS7, SORBS1, SORBS2, SORD, SOWAHA, SOWAHC, SOX13, SP2, SPAG9, SPAST, SPATA13, SPATA6, SPATS2, SPEN, SPHK2, SPINT2, SPON1, SPOPL, SPR, SPRED1, SPRYD7, SPTBN1, SPTLC2, SPTY2D1, SQSTM1, SRBD1, SRCAP, SREBF1, SRGN, SRPK3, SRPRA, SRRD, SRRM2, SRRM4, SRRT, SRSF1, SRSF4, SRSF5, SSUH2, ST14, ST3GAL2, ST6GAL1, ST8SIA1, ST8SIA6, STAM, STARD3, STAT1, STAT4, STEAP1, STIM1, STIP1, STK11IP, STK24, STK36, STK40, STN1, STRN3, STS, STX17, STX5, STX7, STX8, SUCO, SUGP1, SUGT1, SULT1C2, SULT2B1, SULT6B1, SUMF2, SUN1, SUPT5H, SUPT6H, SURF2, SUSD1, SUSD2, SV2B, SV2C, SYMPK, SYNC, SYNDIG1L, SYNGR2, TAAR1, TAB2, TACC1, TACC2, TADA3, TAF11, TAF1B, TAF8, TAGAP, TAMALIN, TANC2, TAOK1, TARDBP, TARS3, TAS1R2, TASP1, TATDN2, TATDN3, TBC1D10B, TBC1D24, TBC1D25, TBC1D5, TBC1D9, TBX3, TBXAS1, TCEA1, TCF21, TCF3, TCF7, TCP11L2, TCTN1, TDP2, TDRD12, TDRD3, TEAD1, TECPR2, TENT4B, TENT5C, TERF2, TESK2, TET3, TEX9, TFIP11, TFPI, TGFBI, TGFBR3, TGM3, THADA, THAP12, THOC3, THRA, TIGD3, TIMMDC1, TIMP1, TIPARP, TIPE2, TIRAP, TJP1, TK2, TKT, TLE4, TLN1, TLR6, TM2D1, TM2D2, TM6SF1, TMBIM4, TMCO4, TMED5, TMEM144, TMEM14C, TMEM154, TMEM168, TMEM181, TMEM184B, TMEM184C, TMEM198, TMEM218, TMEM222, TMEM25, TMEM35B, TMEM38B, TMEM39A, TMEM39B, TMEM50A, TMEM54, TMEM59, TMEM65, TMEM67, TMEM68, TMEM79, TMEM82, TMEM9B, TMPO, TMPRSS2, TMPRSS9, TMT1A, TMTC3, TNFAIP8, TNFRSF10B, TNFRSF12A, TNFRSF21, TNIP1, TNKS, TNNI1, TNPO3, TNRC18, TNRC6B, TOB2, TOGARAM1, TOM1L2, TOMM20, TOMM22, TOMM34, TOP1, TOP2B, TOPORS, TOR3A, TOX4, TP53INP1, TPCN2, TPST1, TPST2, TRAPPC10, TRAPPC4, TRERF1, TRHDE, TRIB1, TRIB3, TRIM24, TRIM25, TRIM3, TRIM37, TRIM44, TRIM62, TRIM69, TRIM7, TRIO, TRIP11, TRMT13, TRMT1L, TRMT5, TRPM6, TRPM7, TRRAP, TSC1, TSC2, TSC22D2, TSC22D4, TSEN2, TSEN54, TSFM, TSHZ1, TSHZ2, TSLIG1, TSLIG3B, TSNARE1, TSPAN3, TSPAN8, TSPAN9, TSPOAP1, TSSC4, TSTD2, TTBK2, TTC17, TTC33, TTC38, TTC39C, TTL, TTLL12, TTLL4, TTLL7, TTYH1, TUBA1A, TUBB1, TUBGCP4, TUBGCP6, TUSC1, TUT1, TUT4, TXN, TXNDC11, TXNDC12, TXNDC15, TYMP, TYSND1, TYW1, U2SURP, UBA52, UBA7, UBALD2, UBAP1, UBAP1L, UBE2G1, UBE2J1, UBE2QL1, UBE2S, UBE2V2, UBE3C, UBLCP1, UBN1, UBP1, UBQLN4, UBR2, UBTF, UBXN2B, UCK2, UGCG, UGDH, UGT1A1, UIMC1, ULK1, ULK2, UNC93B1, UPRT, URB2, URM1, USF1, USF3, USP15, USP16, USP18, USP19, USP20, USP21, USP24, USP25, USP31, USP34, USP36, USP5, USP9X, UTP18, UTP4, VARS1, VCL, VCPIP1, VDAC2, VDR, VEZF1, VIM, VIPAS39, VMA21, VMO1, VPS13D, VPS29, VPS35, VPS37B, VPS41, VRK1, VTA1, VWA1, VWA5B2, VWA7, VWCE, WAC, WARS1, WASF1, WASHC1, WASL, WBP1, WBP11, WBP4, WDFY3, WDR20, WDR3, WDR33, WDR35, WDR70, WDR74, WDR83, WFS1, WHAMM, WNK3, WSB1, WWC3, XBP1, XCR1, XIRP1, XIRP2, XKRX, XPA, XPO1, XPO5, XPO7, XRCC5, XRCC6, XYLT2, YEATS2, YEATS4, YJU2, YLPM1, YPEL4, YWHAG, YY1, ZBED1, ZBED4, ZBTB11, ZBTB12, ZBTB14, ZBTB16, ZBTB26, ZBTB38, ZBTB4, ZBTB43, ZC3H15, ZC3H18, ZC3H4, ZC3H6, ZC3H7A, ZCCHC4, ZDHHC14, ZDHHC17, ZDHHC21, ZDHHC23, ZEB2, ZFAND2A, ZFAT, ZFHX2, ZFHX3, ZFP36, ZFP62, ZFP64, ZFPL1, ZFR, ZFTRAF1, ZFYVE21, ZFYVE28, ZHX1, ZKSCAN4, ZMYM2, ZMYND11, ZMYND19, ZNF25, ZNF274, ZNF296, ZNF319, ZNF326, ZNF335, ZNF366, ZNF384, ZNF398, ZNF507, ZNF574, ZNF579, ZNF592, ZNF598, ZNF608, ZNF628, ZNF646, ZNF653, ZNF692, ZNF7, ZNF777, ZNF804A, ZNF865, ZNFX1, ZNG1A, ZNRF3, ZRANB2, ZRSR2, ZSCAN21, ZSCAN23, ZSWIM5, ZSWIM8, ZXDC, ZZEF1

Column: MEC-35-e70245-s003.xlsx-Table_S10-Unnamed_1
Genes (451): AARSD1, ABLIM2, ACVR1C, ADD1, ADIPOR1, ADPRS, AEBP2, AFG2B, AFG3L2, AGPS, ALDH7A1, ALG13, AMER2, AMOTL2, ANKRD13A, ANKRD24, ANKRD28, ANKS4B, ANP32A, APC, APOE, AREL1, ARHGAP5, ARHGEF2, ARHGEF37, ARK2C, ATP5F1D, ATP5PO, ATPAF1, ATXN3, ATXN7, BBX, BCAT1, BCLAF1, BEND4, BICD1, BMPR2, BOC, BTD, BTF3, BTG1, BZW2, CACNA1G, CACYBP, CALHM6, CAPRIN2, CBFA2T2, CCDC62, CCDC88A, CCS, CDR2, CELF2, CELF4, CELSR1, CEP350, CFAP221, CHPF2, CIRBP, CLDN5, CLK3, CLK4, CLVS2, CNTNAP1, COMMD3, COQ5, COX4I1, CPD, CPSF6, CREBRF, CRELD2, CRY2, CSE1L, CSMD1, CTIF, CTNNBL1, CXCR5, CYB5R4, CYLD, DAD1, DAZAP1, DBF4, DCLK1, DCPS, DDRGK1, DDX5, DENND2C, DGCR8, DHRS1, DIP2B, DMAC2, DNAJC28, DNMBP, DOP1B, DPY30, DROSHA, DSEL, DSTN, DUSP11, DUSP16, DXO, EDEM2, EEF1A1, EEF1B2, EEF1G, EFS, EHMT2, EIF1AX, EIF2A, EIF2S3, EIF3F, EIF3G, EIF3H, EIF4A2, EIF4B, EMB, EML5, ENTPD3, EPHX4, ERBB2, ERC1, ERCC1, ETHE1, EXOSC10, EXOSC4, F7, FAM110A, FAM186B, FASTKD5, FAU, FBXL19, FBXO9, FGFR2, FLVCR1, FOXJ1, FOXN2, FTH1, FUCA2, FZD6, GABRA3, GADL1, GAK, GALNT16, GALR2, GCA, GGA1, GINM1, GK5, GOLGA7B, GOLGB1, GPR150, GPR176, GPR179, GRIN2B, GSR, GTF2B, HCCS, HMGB1, HMGCR, HNRNPA1, HSPA5, HTR1A, ID2, IFFO1, IFRD1, IGBP1, IKBKB, INTS5, INTU, IPO4, IQCH, IQSEC1, JADE1, KCNC4, KCNQ3, KDM6B, KIAA1958, KIF13A, KIF26B, L3MBTL1, LAMTOR4, LINGO2, LMO2, LMTK2, LONRF3, LRIF1, LRP8, LRRC8A, LSM14A, LSS, LTB4R, LUZP2, MANEA, MANF, MAP2K4, MAP3K13, MAP3K9, MAP9, MAPK10, MARCKSL1, MARVELD3, MCC, MCOLN2, MDM2, MDN1, MED13L, MED29, MED4, MEIG1, METTL2A, MFAP3L, MFSD6L, MGA, MGAT5, MIB1, MICAL3, MINAR1, MINPP1, MOB3C, MRPL39, MRPS12, MTCL2, MYCBP, NAB1, NACA, NAV1, NCF1, NCK2, NCOA5, NDUFB9, NDUFV2, NFKBIA, NHLRC3, NIP7, NIPAL3, NOP53, NT5C3A, NUBP1, NUCLEOLIN, NUDT12, OGFRL1, OSGEPL1, P2RY1, P4HA2, PAFAH1B3, PALM2AKAP2, PANK1, PARL, PBX3, PCBP2, PCDH19, PEPD, PER3, PEX16, PFDN6, PFKFB3, PGBD5, PIGV, PIK3IP1, PIK3R3, PLEKHF1, PLIN2, PLPP4, PLXNB3, PMEPA1, POLG, PPIB, PPIG, PPP1R13B, PRKAG2, PRKD3, PRKRA, PRODH, PROM2, PRPF39, PSMA2, PSMD7, PSPH, PTBP2, PTPN12, PTPRO, QTRT1, RAB22A, RAD54L2, RAF1, RAI1, RANGRF, RBM12B, RBM14, RBM3, RBM4B, RCHY1, RFX7, RIC8B, RORA, RORB, RPAIN, RPE, RPL10, RPL10A, RPL11, RPL13, RPL13A, RPL18, RPL19, RPL21, RPL22, RPL23A, RPL24, RPL26L1, RPL27, RPL27A, RPL28, RPL3, RPL30, RPL34, RPL35, RPL35A, RPL36A, RPL3L, RPL4, RPL5, RPL6, RPL7, RPL7A, RPL9, RPLP0, RPLP1, RPLP2, RPS10, RPS14, RPS2, RPS25, RPS26, RPS27A, RPS3, RPS3A, RPS4X, RPS7, RPS8, RPSA, RSL24D1, RTF1, RUNDC3B, RYR3, SCAI, SCN2A, SCPEP1, SEMA6A, SGO1, SHROOM3, SLC12A8, SLC25A16, SLC25A29, SLC25A4, SLC35E3, SLC38A2, SLC39A10, SLC39A6, SLC5A8, SLC7A4, SMG1, SMPD3, SMYD5, SNRPA1, SNX4, SNX9, SREBF2, SRGAP1, SRSF1, SRSF4, SRSF5, SSR4, ST6GAL1, STK36, STON2, STXBP5, TANC2, TBCCD1, TBL2, TCF4, TDG, TDP2, TENM1, THOC3, THRAP3, TIE1, TMCC1, TMCC3, TMEM151B, TMEM200C, TMTC3, TNPO3, TNRC6B, TNRC6C, TOMM20, TPT1, TRA2A, TRIM37, TRIM9, TRIO, TRRAP, TTBK2, TTC36, TTC39C, TTI2, TTLL12, TTLL4, TUBB, TUSC1, TYW2, UBA52, UBE3C, UBP1, UBTF, UFC1, UNC13C, UNC79, UNC80, UPF2, UPRT, USP38, VLDLR, VPS13D, VRK3, WDFY3, WDR77, WNK3, WNT3, XBP1, XKR6, XPNPEP3, XPO7, YBX1, YLPM1, YPEL4, ZBED1, ZBED4, ZBTB38, ZBTB6, ZC3H12B, ZEB1, ZFHX3, ZFP64, ZFR2, ZFYVE9, ZHX1, ZNF397, ZNF462, ZNF483, ZNF532, ZNF629
